Paper: PMC6588485
Gene lists read by software from the paper's tables and supplementary files (Rummagene). Names were converted to human gene symbols, whatever the organism studied; row order is not kept.

Column: v1.xml-Table_1-H_sapiens
Genes (8): CEP152 PCNT CEP192 SASS6 CEP295 STIL CEP135 PLK4
